Paper: PMC12672520
Source: Rummagene, which extracts columns of genes from supplementary tables. Genes are given as human symbols even where the study used another organism, and not in the table's order.

Column: fimmu-16-1674889.nxml-Table_1-Gene
Genes (19): MAP3K14, TAP1, CTLA4, RSRP1, CTNNA2, TNFRSF1B, MAP3K1, ADAM17, C9orf72, FBXL19, REV3L, CNTN5, ATXN2L, IFNGR2, NLRP3, CD84, IL23R, IFNG, IL1RN

Column: Table2.xlsx-Supplementary_Table_2-ANN_0_GENEID
Genes (116): NFATC2, IL6, TMEM50B, IL2RA, KCNH7, TRAF1, KLRC1, TTC33, ATG5, CD40LG, TNFRSF10A, CCL21, TAF6, ALPL, PTGER4, IFNK, TBX21, REV3L, PTPN22, NFKBIA, PGLYRP4, CR1, TNFRSF1A, CERS6, EMSY, STAT4, TF, CD14, ZNF816, IVL, C9orf72, MAP3K1, RHD, CCNY, IL5, IFNG, SLC12A8, HFE, IL17F, CASP9, JAK2, CSRP3, CARD8, BLK, TAGAP, CDKAL1, IL23R, ATP5F1E, NR1I2, CNPY4, IL27, PSORS1C2, CD40, CRP, IL10, GBP6, SLC9A8, CTNNA2, TLR9, TRAF3IP2, NFKB1, IL17A, IL18, KLRD1, IL6R, CD84, CDSN, IL2RB, CTLA4, TNFAIP3, ERAP1, TGFB1, LTA, PTTG1, NLRP3, PSORS1C1, PTPN2, PRKCQ, IFNGR2, EYA4, CST5, RNF175, RSRP1, CR1L, PON1, MACO1, SH3BP2, IFNGR1, TLR2, PTPRC, IL17RA, IL13, IL12B, TNF, LY96, MOB3B, TAP1, CD28, TANK, FCGR2A, MAFB, CHUK, REL, PADI4, IL1RN, IL1B, ATG16L1, ADAM17, TNFRSF1B, SLCO1C1, TLR5, PRDM1, FCGR2B, FBXL19, VEGFA, FCGR3A

Column: Table2.xlsx-Supplementary_Table_3-ANN_0_GENEID
Genes (115): RNF175, MACO1, PTTG1, BLK, CCNY, CNPY4, IL27, IL1B, ERAP1, FBXL19, TNFRSF1B, RHD, IL18, PADI4, SLC12A8, IL5, IL2RB, IVL, PON1, NFATC2, TF, IFNK, REL, SLCO1C1, TANK, TRAF1, SLC9A8, MOB3B, IL6R, C9orf72, CR1, REV3L, TNFRSF1A, PTPN22, ADAM17, JAK2, TNFRSF10A, STAT4, FCGR2B, TGFB1, FCGR3A, CERS6, IL12B, PTPRC, CD28, IL13, TLR2, TAGAP, TNFAIP3, KLRC1, EMSY, HFE, NFKBIA, PRDM1, IFNGR2, TMEM50B, MAP3K1, PSORS1C1, PGLYRP4, KLRD1, GBP6, IFNG, PTPN2, RSRP1, ATG5, CTLA4, ATG16L1, CD40, MAFB, KCNH7, CASP9, IL17A, PSORS1C2, CD84, NR1I2, CHUK, IL6, PTGER4, IL17RA, LTA, TLR9, TBX21, ZNF816, IL10, IL2RA, TLR5, TNF, CST5, CARD8, IL23R, TAF6, CRP, SH3BP2, TAP1, CDSN, CD14, LY96, EYA4, IL1RN, ATP5F1E, TRAF3IP2, CR1L, FCGR2A, NFKB1, CTNNA2, NLRP3, VEGFA, TTC33, PRKCQ, CDKAL1, IL17F, IFNGR1, CSRP3, CCL21, ALPL

Column: Table2.xlsx-Supplementary_Table_5-Gene
Genes (11): PTPN2, NFKB1, TRAF3IP2, STAT4, SLCO1C1, TNFRSF1B, NFKBIA, TNF, PSORS1C1, CD84, LTA

Column: Table2.xlsx-Supplementary_Table_6-Gene
Genes (15): VEGFA, FCGR2A, HFE, STAT4, CD96, PSORS1C1, ATG5, SLCO1C1, ATG16L1, TRAF3IP2, CD40LG, PTPN2, CRP, TF, TNFAIP3

Column: Table2.xlsx-Supplementary_Table_7-Gene
Genes (6): FCGR3A, TNFRSF1B, SLCO1C1, FCGR2A, TNF, IL1B

Column: Table2.xlsx-Supplementary_Table_8-Gene
Genes (93): TNFRSF1A, IFNGR2, C9orf72, KLRC1, TNF, IL5, IL6, CR1L, MFAP3, CTLA4, ARAP2, REV3L, EYA4, CARD8, CHUK, FCGR2B, RSRP1, KLRD1, TRAF1, CD40, ALPL, MACO1, ZNF816, TNFRSF10A, MAP3K14, TANK, IL1B, FBXL19, TBX21, NFKBIA, TNFAIP3, PGLYRP4, IL6R, NR1I2, TLR9, LY96, IL18, SLC9A8, NLRP3, PTGER4, PADI4, SLC12A8, TLR5, IFNG, IL23R, REL, ATG5, IL10, IL17RA, TAP1, GBP6, PON1, IL2RA, BLK, TLR4, CTNNA2, PRDM1, IL1RN, CD84, ERAP1, IL12B, ADAM17, IL13, LTA, IL17F, CST5, TNFRSF1B, CR1, TGFB1, PTTG1, ATXN2L, NFATC2, CCL21, TLR2, CERS6, CD28, MAP3K1, IFNGR1, ATG16L1, JAK2, CNTN5, IL2, CD14, KCNH7, MOB3B, PTPRC, SH3BP2, IL2RB, CASP9, IL17A, CCNY, IL9, PTPN22

Column: Table2.xlsx-Supplementary_Table_11-Genes; Table2.xlsx-Supplementary_Table_12-Genes
Genes (21): FCGR2A, NFKBIA, TRAF3IP2, TNFRSF1B, STAT4, SLCO1C1, CD40LG, CRP, NFKB1, ATG5, FCGR3A, TNFAIP3, PTPN2, CD84, TNF, VEGFA, HFE, PSORS1C1, ATG16L1, IL1B, TF

Column: Table2.xlsx-Supplementary_Table_15-Gene
Genes (114): IL17RA, IL18, TGFB1, HFE, BLK, CR1, C9orf72, CNPY4, TAP1, CD28, CASP9, SLCO1C1, IL23R, LY96, CARD8, KLRC1, TBX21, FCGR2B, RNF175, RSRP1, IL12B, IL13, IL17A, IFNK, ALPL, SLC9A8, ZNF816, MAP3K1, MAFB, MOB3B, TRAF3IP2, TLR2, IL1RN, SH3BP2, FCGR3A, CRP, TLR5, STAT4, SLC12A8, CHUK, TNFRSF1A, TNFRSF1B, TAGAP, CD40LG, VEGFA, NLRP3, IL10, IL6, GBP6, PRDM1, PGLYRP4, PTGER4, CD40, PADI4, REL, RHD, CTLA4, IL5, TF, KLRD1, PSORS1C1, IFNG, CST5, PTPN2, PTPN22, ERAP1, CR1L, FBXL19, ATG16L1, IL2RB, NR1I2, ATG5, CAST, KCNH7, EYA4, TNFAIP3, PTTG1, TLR9, EMSY, IFNGR2, IVL, CD14, LTA, IL6R, CCNY, ADAM17, TTC33, CERS6, REV3L, NFKBIA, PON1, CTNNA2, ATP5F1E, NFATC2, TANK, PRKCQ, CDKAL1, CDSN, IL2RA, MACO1, TNFRSF10A, CD84, IL1B, TNF, JAK2, CSRP3, NFKB1, CCL21, IFNGR1, IL17F, FCGR2A, TRAF1, PTPRC, IL27
